Paper: PMC11146147
Source: Rummagene, which extracts columns of genes from supplementary tables. Genes are given as human symbols even where the study used another organism, and not in the table's order.

Column: EVA-17-e13700-s002.xlsx-TableS2-Unnamed_1
Genes (57): A2ML1, ABCC12, ALPK2, AMPH, ANKFN1, ANKH, ANKS6, ARHGAP29, ATG5, CADM4, CEP57L1, CFH, CLIP1, CP, CTIF, DMD, DMPK, EMC8, EPB41L3, FNBP1, HDAC2, HOXA3, INSC, IPCEF1, IPO5, IVNS1ABP, KCND3, KCNG2, KCNH4, KCNT2, LRRC49, LRRC4B, LRRC7, LYSMD3, NXF1, P2RY2, PARD3, PCDH15, PEMT, PKP4, PLCB2, PNLIPRP3, RASA4, RFESD, SATB1, SGPP2, SLC27A2, SLC7A11, SMARCAD1, SRGAP3, TBCK, TCF20, TCF3, TPPP2, TPRG1, TRAPPC8, UTP20
